Gene lists read by software from the paper's tables and supplementary files (Rummagene). Names were converted to human gene symbols, whatever the organism studied; row order is not kept.

Genes (264): ACAP3, ACCS, ACOT1, ACSM2A, ADAMTS19, ADCYAP1, ADGRG2, ADRA1B, ADRB1, AGTR1, AIG1, ALB, ALDH1A2, ALDH7A1, AMPH, ANKRD36B, ANKRD65, APLP2, ARHGEF1, ARHGEF26, ARL17B, ASRGL1, ATP6V1E1, BCLAF3, BMP7, C20orf204, C4BPA, C4BPB, CAB39L, CAPG, CASP7, CBLN1, CCAR2, CCDC146, CCN5, CCT6B, CDK12, CENPU, CHMP4A, CHMP4B, CHN2, CHRNB1, CHRNE, CITED1, CITED4, CLDN2, CLEC3B, CLIC3, CLPP, CLSTN3, CLU, COG4, COL7A1, CORO6, COX6B2, CPQ, CREB3L1, CRYBB2, CRYBB3, CST2, CTCFL, CTNNB1, CWC25, CYP21A2, D2HGDH, DCLK1, DDX52, DGKQ, DHX57, DLG1, DQX1, DRC8, DVL2, EIF1AX, ENGASE, ERBB2, ETFA, FAM3A, FBXL20, FBXO2, FCGBP, FEN1, FGGY, FMO4, FOXC1, FREM1, FURIN, GABARAPL2, GABRE, GARIN5A, GBP7, GIMAP5, GNAL, GOLGA6L9, GRB7, GRIK1, GSDMB, GSTO1, GUCY1A2, HAMP, HBA1, HBB, HEY2, HOPX, HOXB8, HS6ST1, HSD3B7, IDS, IFT57, IGFLR1, IGSF1, IL18R1, IL20RA, INF2, INSYN2A, IRX2, ISOC1, KCNQ5, KEAP1, KRT15, LACRT, LAIR2, LASP1, LASP1NB, LDB3, LEAP2, LIPA, LRRC36, LRRIQ3, LRRN1, LSM8, MAP7D2, MAPDA, MED1, MEGF6, MELTF, MFSD2A, MIA, MICU1, MIEN1, MLLT6, MMP11, MMP24OS, MRAP2, MRPL10, MS4A7, MSMB, MT-ND3, MTLN, MUC5B, MXD4, MYBPC1, MYCBPAP, MYOF, MYOZ1, NAF1, NAPEPLD, NBEAL2, NBPF26, NCAM1, NDRG1, NDUFAF2, NEFH, NOTCH2NLA, NPY1R, NQO2, NRG1, NRXN1, NTS, OBP2A, OLFM1, ORMDL3, PAX7, PCGF2, PCGF3, PDCD6, PDK3, PGGHG, PILRB, PIP4K2B, PKD1, PLA2G4C, PLPPR4, PNRC2, POLDIP3, POLR1A, POLR2J3, PPP1R3C, PRIMA1, PRKACB, PRKRIP1, PROSER3, PRPF38A, PRR13, PSMB3, PSMD3, PTGDS, RAB40B, RAB9B, RBM22, RGS5, RNF128, ROBO2, ROPN1, RPL10, RPL19, RPL23, S100A1, S100B, SCARB1, SCN1A, SCN7A, SCRG1, SERPINB5, SH3TC1, SIRAL2, SLC14A1, SLC25A37, SLC25A48, SLC7A10, SLC7A6, SMR3B, SNAPC3, SNORC, SOX10, SPINK1, SPTSSB, SRCIN1, SRP14, SRR, SSBP4, STARD3, SVIP, SYNM, SYNRG, TAC1, TCAP, TCF3, TFPI2, TMEM213, TMEM215, TMEM50B, TMEM64, TNFRSF11A, TP53, TPGS2, TPH1, TPI1, TPPP3, TRIM65, TSC2, TTC38, UBE2L3, UBE3C, USP6NL, UVSSA, VMO1, VWA1, WDR97, WHR1, XRRA1, XXYLT1, ZMYND19, ZNF761
Column: 13058_2024_1885_MOESM1_ESM.xlsx-Supplementary_Table_1-Unnamed_0

Genes (250): A2ML1, ABCA10, ABCA6, ABCA9, ABHD10, ABRACL, ADAM8, ADAMTS19, ADCY4, ADH1B, ADIPOQ, ADTRP, AKR1C3, AOC3, APOB, AQP7, ARPC4, ARPC5L, ASS1, BBLN, BBOX1, BMX, BROX, BSPRY, BTNL9, BUB1B, C18orf21, C1orf116, CALCOCO1, CAV1, CAVIN2, CBX2, CCDC6, CCN5, CD300LG, CD302, CD46, CD55, CD82, CES3, CHCHD10, CHIT1, CHMP3, CHRD, CIDEA, CIDEC, CLDN5, CMA1, COL6A6, COP1, COPA, COX6B1, CRISP3, CSTB, CXCL12, CYBRD1, CYCS, CYP2A6, CYP4Z1, DAP3, DAPP1, DBI, DCD, DCN, DCX, DHCR7, DHX9, DNAH9, DPAGT1, E2F2, EMCN, ENO1, ERMARD, EXTL2, EZH1, F11R, F5, FABP4, FAM228B, FANCD2, FAR2, FCRLB, FGFR1, FH, FHL1, FMO4, FREM1, FRK, G3BP2, GABBR2, GALNT14, GALNT15, GALNT16, GAPDH, GGCT, GID4, GLB1L3, GLYATL2, GMDS, GNG11, GPAM, GPD1, GPIHBP1, GPM6A, GPT2, H4C3, HAND2, HAP1, HDC, HDGF, HIC1, HMGA1, HOXA10, HOXA11, HOXA9, HSPA12B, HSPB7, IGFBP6, ILF2, INAVA, ITIH5, ITPR3, KAT2A, KCMF1, KCNC2, KCNE4, KIF26A, KIF2A, LAD1, LAMC3, LAMP2, LEP, LEPR, LHFPL6, LIFR, LIPE, LPAR1, LPL, LRRC8B, LRRN4CL, LSR, LUC7L3, LYVE1, MAGT1, MAP3K12, MAST1, MDH1, MEOX2, MST1, MT-CO2, MTHFD2, NAA10, NANOS1, NCCRP1, NDRG1, NDUFA8, NDUFS2, NECTIN4, NFE2L3, NNAT, NOA1, NXPH4, OGN, OXSM, PABPC1, PABPC1L, PCDH18, PCED1A, PDGFD, PDXK, PDZK1IP1, PELO, PENK, PERP, PFDN2, PFKFB2, PGK1, PLIN1, PLIN4, PLP1, PLPP3, PLXNB2, PON3, PPP1CB, PPP1R12C, PRELID3A, PRSS2, PSMA5, PTX3, RASSF8, RBM20, RBP4, RGN, RPN1, S100A11, S100A7, S100A8, S100A9, SAPCD2, SDC1, SDHC, SDK1, SEPTIN3, SFT2D2, SGK2, SHMT2, SLC19A3, SLC39A7, SLC7A5, SLPI, SNX21, SOBP, SOX5, SPC24, SRD5A3, SRSF6, STK38L, STX6, SYT12, TAGLN2, TDRD12, TES, TGFBR3, TIPRL, TK1, TMEM175, TMEM51, TMEM88, TNNT3, TNRC6A, TNS2, TOMM40L, TOR1AIP2, TOX, TP53BP2, TRARG1, TXN, TXNL1, UCHL5, UFC1, UGT2B4, UQCC1, VEGFD, WDR86, WSCD2, YWHAQ, ZBED4, ZBTB4, ZFHX4, ZNF483
Column: 13058_2024_1885_MOESM1_ESM.xlsx-Supplementary_Table_2-Unnamed_0

Genes (682): ABCB9, ABCC4, ABHD12, ABHD17A, ACHE, ACOX2, ACP1, ACTB, ACTG1, ADA, ADGRE5, ADI1, ADIPOR1, AFP, AGL, AHNAK, AIF1, AIF1L, AKIRIN1, AKR1C2, ALB, ANKIB1, ANKRD30B, ANP32B, ANXA2, AP3S1, ARF4, ARFIP2, ARID1A, ARMCX5, ARMCX6, ARPC3, ARPC4, ASB6, ASS1, ATF2, ATF4, ATG2B, ATP5F1B, ATP5MC2, ATP5MF, ATP5MG, ATP5MK, ATP5PO, ATRN, ATXN2L, AURKB, AXDND1, B4GALT3, BCL2, BCL2L12, BIN2, BLOC1S1, BLTP1, BMP2K, BOLA1, BRD10, BRK1, C12orf57, C16orf54, C1QTNF7, C1orf162, C1orf167, C20orf96, C5orf46, CAB39L, CALM2, CALM3, CALY, CAP1, CAP2, CAPN13, CAPN15, CASD1, CBY1, CCDC149, CCDC158, CCDC171, CCNB2, CCNL2, CCT8, CD28, CD37, CDC14A, CDC34, CDC42SE1, CDK12, CDK2AP1, CDSN, CEBPB, CEP126, CEP192, CEP290, CFAP69, CFAP70, CHCHD2, CHD6, CHI3L1, CHIT1, CHM, CHPF2, CHST1, CIAPIN1, CISD3, CLN8, CLTC, CMYA5, CNBP, CNNM4, CNOT6, CNPY2, COL2A1, COMMD6, CORO2A, CORO6, COX4I1, COX5A, COX5B, COX6B2, COX7B, COX7C, COXFA4L3, CP, CPLANE1, CSKMT, CSTB, CYP4F3, CYP4F8, CYS1, DCLRE1A, DDIT4, DDX39B, DEAF1, DHODH, DHPS, DHX16, DNAH14, DNAH6, DNAJC8, DNPH1, DNTTIP1, DOK2, DTD1, DTD2, DUSP23, DYNLT1, ECH1, EEF1B2, EEF1D, EFHC1, EIF1AX, EIF2S2, EIF3K, EIF4E2, EIF5A, ELOB, ELOVL1, EMB, EMX1, ENO1, ENSA, EPG5, EPGN, ERBB4, ESCO1, ETFBKMT, EVC, EXOC4, EXOSC5, EXTL2, EZH1, FABP5, FAM120B, FAM174C, FAM193A, FAR1, FAU, FBXL20, FBXO30, FBXO34, FBXW5, FCER1G, FDPS, FH, FOCAD, FRS2, FSIP1, FXR2, GABRA1, GADD45GIP1, GAPDH, GDAP1, GDPD1, GIMAP4, GK5, GLRA3, GLTP, GLYATL1, GLYATL2, GLYR1, GMFG, GPATCH8, GPC4, GPX1, GRB14, GRB7, GRIA2, GRPR, GSTO1, GTF2H1, GYG1, GZMB, H1-4, H2AX, H2AZ1, H2BC21, HADHA, HAX1, HDGF, HERC1, HES6, HHIPL2, HIGD2A, HINT1, HIPK1, HLA-B, HMGA1, HNRNPA1, HNRNPL, HOXA5, HOXA7, HOXC4, HPCAL1, HSD17B10, HSP90AA1, HSPD1, HSPE1, ICA1L, IDH2, IGBP1, IGIP, IKBKE, IL32, INSYN2B, IRAK1, IRF8, ISG20, ISY1, ITGB6, ITPRID2, JADE3, JTB, KCNJ3, KCNS3, KDM2A, KDM4A, KIF20A, KLHDC1, KLHL27, KLHL9, KLK12, KLRD1, KMT5A, KMT5B, KPNA2, KRR1, KRT81, KYNU, LAPTM5, LARP1B, LATS1, LCN2, LDHA, LEPR, LIFR, LILRA4, LIMK1, LIN7C, LMLN, LMTK2, LRRC37B, LTAP1, LTF, LTN1, MACROD1, MANEAL, MAP2K2, MAP3K1, MAP4K3, MAP4K5, MAPK4, MAPT, MAST1, MBTPS1, MDM2, MED1, MED14, MEGF10, METTL14, MFSD2A, MIS18A, MKLN1, MLLT6, MMP1, MMP24OS, MNMIP1, MORF4L1, MRPL45, MRPL51, MRPL52, MRPL9, MRPS21, MT-ATP6, MT-CO1, MT-CO2, MT-CYB, MT2A, MTMR12, MTR, MYB, MYBPC1, MYL12A, MYOZ3, MYSM1, MYT1L, NAA10, NABP2, NACA, NAT1, NAT14, NBPF1, NBR1, NCF4, NCOA1, NCR3LG1, NDUFA3, NDUFA6, NDUFAB1, NDUFB2, NDUFB3, NDUFB5, NDUFB7, NDUFB8, NDUFS5, NEMF, NFAM1, NHLRC2, NIBAN2, NIPBL, NKX6-1, NOMO1, NONO, NOP10, NPAS3, NPM1, NPY1R, NRIP1, NSA2, NSUN6, NUP54, NUP62, NUP98, NUTF2, OARD1, OCIAD2, OLA1, ORAI2, OST4, OTULINL, OXCT1, PALB2, PAQR3, PCDH19, PCGF2, PCM1, PDAP1, PDCD4, PDCD5, PDZD11, PER3, PEX1, PFDN2, PFKFB3, PFN1, PGAP2, PGD, PGK1, PHB2, PHF3, PIK3C2A, PIN4, PIP4K2B, PITPNB, PKD1L3, PKHD1, PKM, PLAAT5, PLD2, PLEKHH1, PLP1, PLP2, PMF1, PNMA2, POLDIP3, POLN, POLR2F, POLRMT, PON3, POTEE, PPFIA1, PPP1R14B, PQBP1, PRC1, PRDX4, PRLR, PRPF39, PRR11, PSD3, PSMA7, PSMB3, PSMB4, PSMB6, PSMB7, PSMB9, PSMD4, PSMG1, PTDSS1, PTGER3, PTMA, PTOV1, PUM1, QTRT1, RAB1B, RAB5C, RALGAPA1, RANBP6, RARRES1, RBIS, RBM20, RBM27, RDX, RERE, RGS5, RIC8B, RNASE4, RPL10, RPL10A, RPL12, RPL13A, RPL14, RPL17, RPL18A, RPL19, RPL21, RPL22L1, RPL23, RPL23A, RPL24, RPL26, RPL29, RPL3, RPL30, RPL32, RPL34, RPL35, RPL35A, RPL36, RPL37, RPL37A, RPL4, RPL6, RPL7, RPL7A, RPL9, RPLP0, RPLP1, RPLP2, RPS10, RPS11, RPS12, RPS13, RPS14, RPS15, RPS15A, RPS16, RPS18, RPS19, RPS2, RPS21, RPS25, RPS27, RPS27A, RPS28, RPS29, RPS6KA4, RPS7, RPS8, RSL24D1, RUFY2, RUNDC3B, S100A11, S100A8, S100A9, S100P, SAA2, SAP30, SAPCD2, SAXO6, SCART1, SCGB2A1, SCN5A, SCN7A, SCN8A, SCNM1, SDAD1, SDC1, SEC11A, SEC13, SEC14L2, SEC61B, SEC62, SELENOS, SEM1, SEMA7A, SENP6, SERF2, SERPINA1, SERPINA6, SET, SETD2, SF3B4, SFSWAP, SFT2D1, SH3BP2, SHANK3, SHOC2, SIT1, SIX2, SKA2, SKIC3, SLC10A7, SLC16A9, SLC24A1, SLC25A36, SLC25A5, SLC2A6, SLC30A2, SLC30A8, SLF2, SMIM26, SNRPB2, SNRPD2, SNRPE, SNRPF, SNX13, SNX5, SOCS1, SOCS5, SOS2, SP1, SP3, SP6, SPEF2, SPIDR, SPIN1, SPOPL, SPP1, SPTLC3, SPX, SQOR, SRCIN1, SRD5A3, SREK1IP1, SRP14, SRP9, SRRM2, SSB, ST13, ST14, STAC2, STC1, STEAP4, STIM1, STMN3, STUM, SUMO2, SUN2, SURF2, SURF4, SYNPO2L, TAC1, TAGLN2, TASOR2, TAX1BP3, TBC1D15, TBCA, TBK1, TBX3, TCEAL4, TDG, TEAD1, TES, TET1, TFPI2, THRB, TIMM10B, TIMM8B, TLR2, TMA7, TMEM106B, TMEM47, TMEM87B, TMEM94, TMPRSS3, TMSB10, TMSB4X, TOGARAM1, TOMM22, TOMM40, TP53BP1, TPRKB, TPSG1, TPT1, TRAF6, TRAPPC8, TRIM3, TRIM8, TRIP12, TRMT10B, TRPM7, TSHZ1, TTC1, TTC28, TTYH3, TUBA1C, TUBB4B, TUSC3, TWF2, TXNDC12, TXNL4A, TYROBP, UBALD2, UBE2D2, UBN2, UBOX5, UBP1, UBTD2, UBTF, UFC1, UQCC5, UQCR11, UQCRB, UQCRH, USB1, VDAC1, VKORC1, VNN2, VPS37A, VSTM2A, WNT11, XAB2, XPO6, YBX1, YWHAE, YWHAH, YWHAQ, ZCCHC14, ZDHHC21, ZFYVE16, ZFYVE9, ZMYND11, ZNF148, ZNF236, ZNF26, ZNF331, ZNF44, ZNF451, ZNF460, ZNF638, ZNF862, ZNF92, ZYG11B
Column: 13058_2024_1885_MOESM1_ESM.xlsx-Supplementary_Table_3-Unnamed_0

Paper: PMC11367816
